Source: Rummagene, which extracts columns of genes from supplementary tables. Genes are given as human symbols even where the study used another organism, and not in the table's order.

Genes (13): GRAP CXCR4 FGF2 SRF ARID2 PER1 CDH1 LIN28B MMP2 MPPED2 TGFBR3 CDKN1B MYC
Column: JOMFP-27-364.nxml--Target
Caption: were assessed to validate the relevance of articles with the title of the review. **Table 1**  MiRNA's as prognostic and diagnostic markersc-MycTGFBR3STAT3, PTENAP1, STAT3circulating miR-21 originates from tumour mass with a positive association with tumour size, local invasion and metastasisFGF2PER1CDH1PTEN/AKT-PDCD7 (Programmed Cell Death 7)CXCR4MMP2ARID2CDC42, RAB22A, EZRCDKN1BMPPED2GRAPSirtuin 7 (Sirt7)LIN28BSRF

Paper: PMC10581285
